Paper: PMC5840383
Source: Rummagene, which extracts columns of genes from supplementary tables. Genes are given as human symbols even where the study used another organism, and not in the table's order.

Column: 41419_2018_Article_406.nxml--Name
Caption: for structurally stabilizing MAMs and for the functional dialog between ER and mitochondria. Table **2**  Important poteins involved in MAMsPlease confirm caption of Table 2.okIP3RGRP75VDACS1RCISD2GIMAP5WFS1SERCA2BVAPBPTPIP51FIS1BAP31PACS2MITOLMFN2MFN1S1TPDZD8TpMFATE1MitofilinEmerinPMLPERKCalnexinBiPα-synucleinHTTPS1-2APOE4
Genes (17): VAPB WFS1 PACS2 BCAP31 GIMAP5 FATE1 PDZD8 MARCHF5 MFN1 HTT PML FIS1 TMBIM4 EIF2AK3 MFN2 CISD2 HSPA9
